Paper: PMC12162027
Gene lists read by software from the paper's tables and supplementary files (Rummagene). Names were converted to human gene symbols, whatever the organism studied; row order is not kept.

Column: mmc1.pdf-2-Unnamed_11
Genes (5): ACTB, ATF6, DNAJB6, GAPDH, HSPA1A

Column: mmc4.xlsx-DNA_pulldown-Gene
Genes (140): ABCF2, ACTL6A, AHCY, APTX, ASCC3, ATR, BTAF1, CDK7, CDKN2AIP, CMAS, COG1, CPSF6, CTBP1, CTNNB1, CUL1, DDB1, DDB2, DDX39B, DHX36, DNAJA2, DNAJC9, DNM2, DRG1, DTX3L, EEF1G, EIF3E, EIF3F, EIF3L, EIF4A3, ERCC3, FEN1, FLII, FOXK1, FUBP3, FXR2, GATAD2A, GTF2H1, GTF2H2C, GTF2H4, HDAC2, HEATR1, HMGA1, HNRNPD, ID1, IGF2BP2, ILF2, IMPDH2, KDM1A, L3MBTL3, LIG3, LIG4, MAP2K2, MAP2K7, MBD2, MDC1, MED12, MED14, MED23, MIDEAS, MKI67, MPG, MTA2, NACA, NELFA, NFIC, NMNAT1, NOLC1, ORC2, ORC3, ORC5, PA2G4, PARP1, PARP14, PARP9, PAXX, PLCB3, PLIN3, PNKP, POLB, POLR1A, POLR1B, POLR1C, PRKDC, PRMT1, PSIP1, PSMC2, PSMD11, PSPC1, PURA, PURB, RAD23B, RBM14, RBM4, RBPJ, RECQL, RFC1, RFX5, RPA1, RPA2, RPL17, RPL3, RPL6, RPS15A, RPS23, SAMD1, SEPTIN2, SMARCAL1, SRBD1, SRSF3, SSBP1, SUB1, TCOF1, TDP1, TERF2, TERF2IP, TLK2, TOP1, TOP2A, TOP2B, TOP3A, TRIP12, TRRAP, UBE2Z, UBR4, UBTF, UHRF1, VRK1, WIZ, WRN, XPC, XRCC1, XRCC4, XRCC5, XRCC6, XRN1, XRN2, YARS1, YBX1, YY1, ZHX2
